Gene lists read by software from the paper's tables and supplementary files (Rummagene). Names were converted to human gene symbols, whatever the organism studied; row order is not kept.

Genes (8): ULK1 MAP1LC3A TBP BECN1 ATG5 CPT1B FABP3 CD36
Column: pone.0224713.s002.docx-0-
Caption: **S2 Table**  Probes and primers of genes.(DOCX)  Click here for additional data file

Paper: PMC7173849
